Source: Rummagene, which extracts columns of genes from supplementary tables. Genes are given as human symbols even where the study used another organism, and not in the table's order.

Genes (10): CRLF2, EBF1, ETV6, IKZF1, PAX5, PHF6, PTEN, PTPN2, RB1, RUNX1
Column: CCDT-13-791.nxml--Candidate_Cancer_Related_Genes
Caption: **1**  Some recurrent regions of genetic abnormalities in paediatric and adult ALLEBF1GRIK2, CASP8AP2, EPHA7c-MYBIKZF1PAX5CDKN2A/BPTENETV6RB1PTPN2RUNX1CRLF2PHF6

Paper: PMC4104470
